Paper: PMC4058945
Source: Rummagene, which extracts columns of genes from supplementary tables. Genes are given as human symbols even where the study used another organism, and not in the table's order.

Column: btu272.nxml--Upstream_regulator
Caption: as input to Bayes-CRE and upstream regulators and corresponding context (MeSH) terms were identified. **Table 2**  Top upstream regulators selected by Bayes-CRE in the Acute Rejection studyIFNGLPSSE LPSHNF1AIL2HNF4ABeta-estradiolTNFE.coli B4 LPSAlefaceptMYCNCXCL12NKX2-1IRF7Poly rI:rC-RNA
Genes (10): CXCL12, HNF1A, HNF4A, IFNG, IL2, IRF6, IRF7, MYCN, NKX2-1, TNF
